Paper: PMC6203153
Source: Rummagene, which extracts columns of genes from supplementary tables. Genes are given as human symbols even where the study used another organism, and not in the table's order.

Column: ijo-53-06-2503.nxml--Gene
Caption: in triplicate. Primers were synthesized by Sangon Biotech (Shanghai, China) and were presented in **Table II**  Reverse transcription-quantitative polymerase chain reaction primer sequencesBRD4FOXO1p21c-MycBcl-2p53GAPDH
Genes (6): BCL2 BRD4 FOXO1 GAPDH MYC TCEAL1
